Paper: PMC11937471 (part 3 of 3)
Source: Rummagene, which extracts columns of genes from supplementary tables. Genes are given as human symbols even where the study used another organism, and not in the table's order.

Column: 41467_2025_57503_MOESM6_ESM.xlsx-Fig1f-Unnamed_9; 41467_2025_57503_MOESM6_ESM.xlsx-Fig1g-Unnamed_9; 41467_2025_57503_MOESM6_ESM.xlsx-SuppFig1i-Unnamed_9
Genes (1656): PJA2 MNT PTCHD4 CHAC1 DDX39B NFATC2 GAREM1 TMEM41B CAPN5 ARL8A RTL10 PTPRB PNPLA8 ZNF566 TIMP3 NCOA3 PTGES GALNT15 ADGRL1 CYP1B1 CRYBG3 ARHGAP12 RAB2B BAALC ITGB5 NT5E ZNF662 TUBA1C SACS TIAM1 BARD1 ZNF791 FIGN IRX2 ZNF500 ATP8B4 ALKBH8 SESN3 ACTC1 SLC20A1 MAGEH1 COL8A1 ITGA10 PLCL1 TBC1D17 TTC3 TBX15 CRACR2A BAIAP2L2 TNXB JARID2 CARMIL2 IDS SETBP1 CREBZF MAST4 VAT1L LGR4 HIVEP3 GRPEL2 CASS4 MXI1 TJP1 OPCML PUS3 LRRC2 CLMP WDR5B KCNJ2 CDK1 ENO3 ZNF34 KIFAP3 SLC26A2 BCORL1 C11orf96 VLDLR PER1 BRD2 SMARCAD1 SETD1B ITGB2 CSRNP1 CREB5 REEP3 PITPNM2 DSEL PLA2G4C LIMK2 ZHX1 PPM1K C12orf56 JCHAIN FER MAMDC4 STXBP1 PLPP3 ST6GALNAC5 GTPBP2 RNF168 TOP2A BBC3 PLPP1 YPEL2 TMEM132B GORAB L3HYPDH TUBG2 H3C12 IGIP BRK1 NAPRT INSYN2A ARHGEF6 ZNF574 AMOTL2 SEMA3C CCDC107 LNPEP RNF212 ZC3HAV1 HSPA1B NECTIN3 YPEL3 SLC22A17 CHIC1 HTR7 IRS2 CCN4 CDC42EP2 KBTBD11 ZNHIT2 CXXC5 TNRC6B AREL1 ITGA2 ZIC4 ADAMTS10 FAM120C BLTP3B KCNK2 ARL4A PER2 KCNK6 PLPP5 DUSP1 STAG2 ABCC9 RIMOC1 SLC30A1 LMBRD1 ZNF775 PTPN14 GABPB2 ADRA2A ADGRL4 ATOH8 EML6 FKBP1A AK1 ZNF155 CCND1 TMTC3 DUSP6 ST6GALNAC4 HOXB4 SERTAD2 CXCL2 ADAM28 VDR PRR12 DNAJB1 RUNX1T1 ZNF320 SORCS2 HEPH PRPF38B DOK6 TGFA CLU ABCA13 CXCL1 XIAP SLC25A37 LYSMD1 ENPP1 LRRC57 EHD2 ZBTB1 CARD6 PCMTD1 H2BC6 CDCP1 HOXD9 SCAMP2 CCNG2 H2AC20 PLCB4 EIF2AK3 PITPNM3 WNT9A HOXB2 NTNG1 ZNF226 CXCL8 GTF2H2 WNT5A MMRN2 ANXA4 NRBP2 PDGFC AP3B1 IL13RA2 SNED1 JPH2 FBXO46 DMTF1 RBM43 ZNF394 NDRG1 POLR3B SNRNP35 MBOAT2 ERVK3-1 KALRN SLC25A36 CADPS2 RAB30 NFIX PXYLP1 MEI1 TOPBP1 HM13 ZNF180 CFAP44 EGLN2 KIFC2 NOTCH3 DCBLD2 TOR1AIP2 MXRA5 PLEKHA1 ZFP36L1 NREP CMYA5 INSR BMP6 H2BC21 GBP5 FRAT2 SOCS4 B3GNT8 TNFRSF21 DBP HOXD3 PORCN PGM2L1 SERPINB2 TEP1 PCNX2 RFX8 AP1AR LGALS3 NCALD ENTPD4 TENT4B INHBA NBEAL1 PRLR RGL1 GDNF HBP1 ZNF557 FGD6 HOXB13 MAP3K1 TMEM47 KIAA1549L SGK1 DNAJB4 SLC4A4 PLXNC1 MAP3K4 ADAMTS5 LRP4 ITIH5 ZIC1 PNPLA3 H4C5 DENND2C ZNF891 MEDAG TMEM119 ALS2CL HOXB7 SNX4 PIGC RPS16 TCP11L2 SRD5A1 CD109 MTFR2 H2AC4 CCN2 HOXC6 E2F7 RCOR3 ISLR ELAPOR2 TRPC4 SAMD9L H3-3A MRI1 SETDB2 HSPB8 ANK2 TMEM80 ATRX TGFBR3 RCAN1 KCNMA1 FAM111B SGCG MINDY2 BEND6 MAX H1-0 MYD88 MAN1A1 ADM2 AKAP6 TSC22D1 DACT3 DGCR8 CBX8 WIPI1 TMEM33 ATP6V0A1 WDFY2 EMB HMCN1 TANC2 NDUFV3 ZNF549 RRAD ATOSA HDAC9 HSPB6 GNB4 SYNGAP1 RIPK4 CCDC32 COLGALT2 IRGQ AHNAK2 TAMALIN CASTOR2 TRIB2 RASA1 HERPUD1 GPCPD1 TSPYL4 KLHL24 FZD8 SLC1A2 IL20RB PCSK1 BMPR2 TMCO6 FOXP2 AGTR1 CREB1 LRRK2 GFRA1 IL17RA RASAL2 KMT2A MTHFD2 USP37 ATP9A EGR1 EBF2 ZNF548 TBC1D12 PIK3R1 CENATAC OTULIN ABRAXAS1 ZNF436 FKBP14 CCNE2 TNFRSF1B APOL1 PGBD4 FMN2 CYP4V2 KIAA1958 TGFBR2 SLC22A4 SPACA6 CALM2 ARMCX3 GPR173 GYPE RASIP1 PMAIP1 LBHD1 CCNL2 ABTB2 F8 LSAMP GLIPR1 SH3D19 ELAPOR1 PPP1R3E PTPRJ SP4 CHD7 CPNE8 KCTD12 HSPB7 DNAAF11 VAMP1 RIMS2 SPTB THBS4 P4HA2 VAMP2 KDM6A FNIP1 TPK1 SETD7 TCEANC MAT2A COQ10A ACBD5 MYO6 FZD6 KANSL1 HIP1 DDIT3 ZNF385D ASAP2 C8orf48 SLC22A15 UHMK1 PLEC TEF ZMAT3 PER3 KATNAL1 ZNF324 PITX2 RCN3 ATP1B1 PAPPA DNM1 AGAP3 PTPN4 ESCO1 SLC10A7 ADTRP OSGIN1 NIPAL3 OSBPL6 PRRC1 AP1S2 STYX H2BC14 FAM117B SCAMP1 PARP8 RCBTB1 AHDC1 KRTAP2-3 LINS1 OTUD3 XYLB ALPK2 DYNC2H1 C11orf87 GALNT5 CNTN3 AKT1S1 MMP16 KAZN KLF6 JUN FOS TNFRSF19 SFRP4 SYAP1 SNIP1 H2BC13 PAMR1 GPR137C RAB3IP ADAMTS14 FKBPL GATD1 RFTN2 RNMT SERTAD3 VPS25 SAT1 AXIN2 ATXN7L3B SRPX2 PODXL NR1D1 HTRA2 NR1D2 GABBR2 ESYT3 SHOC2 COPZ2 FRMD3 DTX2 IDUA ZNF345 XAF1 ATP6V1A SAMD1 RGMB PCDHGA8 MFSD1 SUGT1 OLFM2 AKAP9 PIGZ MMP14 STC2 P4HA3 EPB41L3 SLC2A13 PLEKHF1 ANGPT1 H2AC16 EBF1 OTOF NOG SAMD9 NALF1 CCZ1B SLC4A11 ZNF776 ARL6IP1 ULBP1 ADAMTS13 SPRY4 ARL4C KLHL21 BCL9L NAA80 MYC ZFYVE28 KCTD7 FBXL20 CUBN PHLDA1 EEPD1 FKBP9 MNMIP1 MEF2C ZXDA PUS7L CASD1 GMFB PLXNA3 PCYOX1 SLC5A3 HYCC2 MYCBP2 PLK3 ERG ARID3B FGF7 STAT2 ABTB1 PSAT1 NKX3-1 MPP2 IL36R SYTL3 EMX2 ATOSB HCN3 KLHL28 KDM5B CERCAM MYADM C8orf58 ZBED5 SCIN LSM10 TMEM117 UBXN7 CSRP2 PTGER3 DPYSL4 CHURC1 RHBDL2 EPHB3 DOP1A TBX1 HMOX1 GNPDA2 PHEX PSG1 RHOB GABPA SLC38A2 H2AC6 ZBED6 CGNL1 EID2 RAC2 SLC35H1 AGPAT4 MEF2D AKR1C1 LENG8 TSC22D3 ZBTB24 SERPINA1 NGFR EME2 H1-5 MINAR1 SLC49A3 SLC39A13 PABPC5 CLDN11 MILR1 PTER ABL2 TMEM158 AMOTL1 CENPQ BICRAL LRRC15 SKIDA1 KIF3A CXCL6 LMBR1L LNX1 NKTR DTWD1 PDGFD GHR DKK2 CYLD BHLHE40 CD24 SLC61A1 KLF2 NPAS1 PLAGL1 H2AC8 EDEM3 ZFP14 CTHRC1 MMP12 ARMCX4 CPNE7 ZNF773 NAP1L3 CCNL1 BTBD19 SFT2D3 JUNB SMG1 SLF2 SELENOP ZNF281 ETV1 TWIST2 SATB2 TTLL3 INSIG1 PCDH1 GREB1L ZBTB3 ITGBL1 PIP5KL1 ITGAV HOXC8 IRF2BPL CIART PCDHGB5 NTN1 GADD45B NET1 ZNF827 CELF1 TWF1 ALDH1A3 TCEAL8 GRK4 PCDHGC5 NTNG2 PPP1R3D SSC5D PAXBP1 PDE4DIP ARSA DHRS1 H2BC12 DEDD2 KDM5A NATD1 KDM5D RAB31 EPM2AIP1 KDELR3 SGCA RASD2 IER2 MIDN ANKH AKR1C3 AP3S1 IFNAR1 ABCF3 MLKL ACVR2B STRIP1 SLC27A1 HOXB6 DGAT2 MXRA7 C9orf72 IRF2BP2 CPD ZNF419 ADCY7 HLA-C IFT70B GCLC LDOC1 FOSB PTAR1 CYP26B1 IRX1 ZC3H4 QNG1 NRP1 WASHC4 CDK6 FAXDC2 PAM SESTD1 ELMOD2 SLC1A5 FOXJ2 STARD5 RNF139 CCDC186 ZCCHC3 DYNLT3 SPRED2 DBT TSPYL2 B4GALT1 RBMS3 ZNF536 ACAP3 ZNHIT6 PIK3IP1 LRIG2 KLHL17 PTGFR ZFP30 RPS6KA5 ZMIZ1 TRIM25 CAPZA1 PLK2 ECM1 RUNX2 CCNT1 ZBTB6 ZNF672 CHD9 OSBPL8 UFM1 CRY2 TFAP2C FNDC1 CLEC2B UBR3 LDLRAP1 MDM4 MPP3 TNS1 PIWIL2 CDH13 QPCT NPAT MOB1B ZNF222 LBH DDX47 SPATA18 PDZD8 ZNF521 RIMS1 MICAL2 MAP3K7CL TMEM204 SERINC1 SMOC1 SEMA4C PAX6 CAMKK1 SOX9 STS PAQR5 MAFG PRKAB2 NTM SLC16A1 LYPLA2 INO80D WDR19 SLC39A10 H2BC10 ASB1 PABIR1 SLC7A11 H3C7 ZNF624 RAB11FIP5 CRYZ GPR68 MTX3 ADAM32 TAFA5 GLIS1 ZNF780A NFKBIZ FRA10AC1 RO60 HLX PPFIBP1 CYB561 ELFN2 RAB10 VPS13C NXT1 OSBP2 ZNF264 RRAS2 GNPTAB ACVR1B FBXO33 RGS20 DEPTOR NUP153 RAET1G RNF128 MN1 HAS2 ARL4D TMEM50A ZFP36L2 JUND UBE2A TBK1 PPP1R3C CNOT6L ID4 MAPRE2 EPHB1 BDNF SLC37A3 NCKAP5L KBTBD7 EGR3 FOXJ3 SMAD5 DOCK3 H1-2 ZNF844 PEX11B PSG5 GOLGA8A GPR155 ZFP36 SRSF5 SLC33A2 KLHL9 PPIL4 AZIN2 COX7A1 NFKBIA SMAD9 GUCY1A2 TNFRSF10D TMOD2 SRRM2 KCNJ15 DORIP1 RNF144B HOXD11 AK5 FMNL3 SPRYD3 RAB27B SELPLG NAPEPLD SHANK3 MAML2 VCPIP1 PIP4P2 ADD2 PDE1A IER5 SNX33 PRICKLE2 ADPRHL1 ZNF555 CBX4 ZNF571 BRWD1 PLAG1 ZNF224 CLCN3 TRIM65 KLF4 THRB ABCD4 H4C16 CYGB C6orf132 FCRLB N4BP2L2 RUSC2 DDIT4 CENPC MST1 BMF H2BC17 ARHGEF40 TFPI2 PRKG1 ADM CD44 MAP1A COL6A3 RIMKLB NOMO3 FBXL8 RAB5B SLC7A8 H2BC11 BBS10 DPY19L3 TTC9C ID2 PDE11A VAT1 ANXA8L1 DTX3 USF3 DCUN1D3 MIEF2 PRMT2IP SSH2 GEMIN8 GRPR GREM2 FILIP1L KY SNAI2 CASP10 GLI3 MCEE RCAN3 BAG4 STEAP2 FN1 COL13A1 CYP27C1 TRIB1 ARMCX2 RSRP1 TAF1D ALDH3A2 NUAK2 THEMIS2 H2BC5 MEGF9 TOM1 KDSR ZC2HC1A FAM234B EXTL1 APBB3 AP4B1 CCIN STYK1 CALHM5 ANKRD34A NR4A1 PDCD4 RNF152 CPE IRX3 HTRA1 S100A4 EXOC8 TENM2 SLC1A4 IKZF5 GABRE FAM110B SKIL MFAP3L RGS14 TNFSF9 PITPNB SLC22A23 DOK5 RBM5 HOXA5 ALG10B FBXL3 ZNF646 PBX1 BMP2 HOXC4 ZNF417 EMCN CCNT2 B3GALT6 TMEM170B TMEM38B PLEKHM3 FAM219B UST RASSF9 CDON VMAC ATXN7L1 MAST3 TNFSF4 CD46 H1-1 RIN3 MMP2 SLC38A7 ZNF16 FRAS1 HOXA9 DIRAS3 CLK2 HTR2A KMT5C RORA MATR3 PCMTD2 EPC1 SEMA6D LRRC32 FAM217B GNG11 EIF1AD CLN8 TMEM50B LRP11 ZNF416 EEF2K KIAA1217 IKZF2 KCNS3 MARS2 PYROXD1 HELLS TMX3 TRPV2 SOX4 KLF9 DEPP1 MAN2A1 RGCC AGAP1 TRIT1 ZNF225 DLX2 LPIN3 PRPH2 PPP1R15A PAPOLG TMEM198 SPIN4 ARHGEF11 COL7A1 MKX LPAR2 IFITM10 MCL1 SLC25A51 KLF7 SORBS2 HSD3B7 PHACTR2 FUT4 LRRC58 MIA2 SH3TC2 TRPM4 GAN TMEM267 CASP2 ZNF596 CAV2 EMP1 DENND1B CNIH3 NBPF19 ARLN STC1 PCDHGA4 ADAT2 DLX1 PAQR3 ZMPSTE24 CDC14B GAA SLC1A3 AHI1 OAS2 MFAP5 SLC6A17 POFUT4 GRIA3 HOXD8 PYGO2 YOD1 ZNF667 FZD1 NCOA2 METTL27 HSPA5 DDX17 RASSF8 CLEC14A MAPK13 GBE1 HOMER2 SSR1 MZF1 ENPP4 BEX3 AP1M1 FKBP7 SKAP2 ACE NDRG3 DUSP3 RNF112 OSR1 ZKSCAN7 FST FAM241A HOXA7 SPP1 ANKRD44 HERC3 ANKRD12 GOLT1B XRRA1 WDR81 FAM76A DPP4 DNAJB9 CRISPLD2 MTURN NRN1 PARVB PRPS1 KLF3 SMAD7 MMP1 ENDOD1 FIBIN COL17A1 FAM43A ADAM12 PAX8 LY6G5B ATF3 PTCH1 H4C3 OTOGL SEMA6C POPDC1 LRRN4CL HSPA1A ELOVL4 KCNC4 MTA3 DUSP7 RBM23 ZNF503 SPARC MMAA FKBP11 ADIRF SLC6A15 INSYN2B CSF2RB ZNF547 DSTYK DPT TGFBI ZNF112 PGPEP1 RABIF COL12A1 ALDH1L2 ARF4 ANGPTL4 H4C8 ITGA1 S1PR1 SMYD3 GASK1B PINK1 SESN2 DOCK4 PDE4B TRIM13 PTHLH DMXL2 IER3 LDB2 GPR156 DAB2 CD55 THSD1 BMI1 GMIP CADPS POPDC3 CLGN CEBPB MXD1 ZNF92 H2BC15 HNRNPDL ZNF493 LIX1L MLH3 SYNJ1 HPS6 CCDC142 PNRC1 SLC43A2 PLXNA2 PANK3 PPP1R3G XG DCK MFSD11 MICALL2 PTPRE SPRY2 PLOD2 ETNK1 GFPT2 VEGFA WNT16 DUSP10 DYRK1A CDK5R1 MAP10 RAB3B ZNF830 PLXNA4 GSK3B LIN7C CREBRF STX1B CFAP70 HHIPL1 PITPNC1 APBB1IP BACE2 SATB1 HECW1 ADAMTSL4 KCNN4 DDX60L TOPORS UBE2W CABLES1 TM2D3 TBC1D8B C1orf74 KDM7A TSPAN13 ZNF175 RIN2 TMEM154 SGIP1 SLC13A4 ZXDB S100A3 ACSS3 HS3ST3A1 GAS7 GOLM1 B3GNT9 CREBL2 PDP1 FBXO5 GPC4 ZKSCAN4 ARF6 CPEB1 H2BC4 ANKRD42 STEAP3 PMEPA1 TUBB3 DUSP11 SRM ATG2B SLC38A5 CH25H CRIP2 EIF1AX GDF5 EFNA5 ZNF568 ZNF121 HAND2 ABHD4 GIGYF1 SLC35F2 SYNE1 ZNF441 CPEB2 ZNF251 ABI3BP ZNF623 SLFN5 P2RX5 VMP1 PLXNB3 SELENOI SLC44A1 COMP WIZ CALCOCO1 NPR3 ZFP37 H2BC7 PTPN22 NOTCH2NLA ABCC5 MIA3 ZNF276 ADAMTSL1 UBAP1L ZNF2 SERPINE1 EFR3B DNM3 H3C11 TIPARP CTC1 PLPP4 CSAD GLS TAF13 HS3ST3B1 SEPTIN6 LURAP1L ITGB7 HAPSTR1 HAPLN1 MTMR9 GTPBP3 ARMH4 ELK4 DGKI H2AC12 H2AC14 ZNF579 COL5A3 BMPR1B PATL1 MEAK7 ITGA11 H3C1 NKX2-6 WSB1 TMEM87B CHD2 SYNJ2 RAET1E RUNX3 LPXN IL1RAP SMIM14 NFAT5 CHST11 OGT ADGRL2 MSX1 GLI4 LMBRD2 H4C2 ACCS ATM WDR45 TOR2A NPTX1 ARHGAP24 PARP10 ANO8 MYEOV RBPJ THBS2 FAM111A MTSS1 AGPS RUFY2 MXD4 ABHD14B MANEAL FOXD1 H1-3 COL1A2 IGFBP3 UBN2 ABCA6 ZNF33A CAPS HUNK MAML3 THAP2 FGFRL1 WNT7B SP1 IPMK KRTAP1-5 MSMO1 SRSF8 HECW2 FAT4 FGF2 RBL1 RBMS1 INTS5 GAREM2 NAAA KAT6B RPS28 RMDN2 SAMD11 MAFB FRS3 USP35 CCDC80 H2AC11 ANKRD10 DUSP28 SRGAP1 APLP2 ATG16L2 SNAI1 THBD TENM4 YWHAB SDCBP2 SLC16A7 RHBDF1 H4C1 SLC9A7 AKR1C2 SGTB H1-4 COL6A1 APOBEC3C OLFM1 RAB6B COL1A1 ZNF217 CBLB SPSB2 TP53INP1 EPG5 DPYSL2 CALB2 RTN4RL1 ZNF83 UBL3 HOOK3 TCF7L2 LTBP2 SCG5 NCSTN JMY GLCE ENPP2 AUTS2 LMO4 SLC67A1 GSTM1 CDA APOL6 KIAA1586 FEM1C HOXB3 RNF182 EIF4EBP2 MSC CBX5 ID1 REP15 ABCA1 CCN5 H4C4 NRP2 BHLHE41 MYO1D ELFN1 SCRN2 GFPT1 KCNJ8 SNPH TTC14 CHMP1B FHL2 TWIST1 EFR3A GARRE1 ZNF235 PRDM1 COL3A1 VIT HECTD2 ZNF230 MYOM3 GPAM TNIP3 NR2C2 IER5L NRG1 MAP2K7 SLC9B2 CCPG1 TSC22D2 H2BC8 H2AC13 LTB4R SLC35G2 ASPN INSYN1 ARHGAP32 B4GALNT1 TEK CDKN1A SFRP2 IRF1 CXCL3 GNG2 TSHZ2 GMCL1 FAM180A SEMA5A TCEAL9 KCTD21 GLRB TLE3 ZCCHC14 SNRNP48 FGF13 NDNF SLC30A7 H2BC3 AFF2 EN1 B4GALT6 ZNF668 TRIM52 BRINP1 ZNF518A GPAT3 H4C6 GCC2 OPLAH MMP24OS VHL MIMS2 DST YPEL5 GRB14 JAM2 PCDHGA2 H3C10 ARRDC3 CD226 GFOD1 VCAN CSMD2 SCFD2 PCDH7 HOXD10 SECISBP2 BAMBI EXPH5 SMPDL3A NR4A2 ZNF792 LIMS1 ZNF354B DYRK1B CACNA2D1 FANK1 GAL TAF4B FLRT2 FCRLA ABLIM3 KMT2E FBXO32 HARBI1 SGCD PGGHG TSHZ3 DACT1 SKI ADAM23 RUSC1 TMEM91 UBC SLC41A2 UBQLN2 DNAH10 MOCOS PTGIR NCAM1 TRPS1 PPT2 INSIG2 NABP1 PCDH18 CITED2 CORO6 RRM2B CHRAC1
